Gene lists read by software from the paper's tables and supplementary files (Rummagene). Names were converted to human gene symbols, whatever the organism studied; row order is not kept.

Genes (37): TIGAR, PIK3R3, ATG13, PIK3R1, AOC3, HES6, PIK3R6, TIMP1, ANGPT4, HRAS, COA6, BRCA1, SCO2, SLC40A1, FOXO6, FLT1, HEPH, PIK3R2, NRAS, VEGFC, LOXL1, STEAP1, STEAP3, ULK3, PKM, HES7, MEMO1, PDE3B, ULK1, SLC25A37, IL6, AOC2, SLC2A1, IGF2, STEAP2, DLAT, CDKN2A
Column: biology-13-00793.nxml-Table_1-Symbol

Paper: PMC11505359
